Source: Rummagene, which extracts columns of genes from supplementary tables. Genes are given as human symbols even where the study used another organism, and not in the table's order.

Genes (23): BRIP1, NTHL1, RAD51D, VHL, BARD1, CHEK2, BRCA1, MSH2, PALB2, MUTYH, TP53, CDH1, RAD51C, MRE11, PTEN, MSH6, MLH1, NF1, PMS2, NBN, ATM, BRCA2, EPCAM
Column: 432_2025_6388_MOESM1_ESM.docx-1-Breast_and_ovarian_cancer_genes

Paper: PMC12711623
